Paper: PMC9426482
Source: Rummagene, which extracts columns of genes from supplementary tables. Genes are given as human symbols even where the study used another organism, and not in the table's order.

Column: mbio.01423-22-s0008.docx-0-Marker
Genes (7): CD4 CD14 TNFRSF9 CD69 CD8A CD19 TNFRSF4
